Source: Rummagene, which extracts columns of genes from supplementary tables. Genes are given as human symbols even where the study used another organism, and not in the table's order.

Genes (628): SGK3, YPEL5, RFC4, GRAMD1A, SDC2, NEDD4L, TP53INP1, UCHL3, PPL, ATP11A, ADRA2C, CISH, ARNT, RERG, RIOX2, KBTBD6, PURB, PDK2, WDR35, GTF2H4, SNX6, NIFK, MTHFD1L, PWP1, NOP16, SH3BP4, SLC25A17, NOA1, RAB3D, KPNA2, RLN2, YARS1, SYNCRIP, MKRN1, DHODH, RRS1, BAK1, RYK, RAB22A, RAD23B, RMI1, DDHD1, FURIN, CBX3, SELENOI, S1PR3, CARNMT1, PUM3, ORMDL3, DDX10, FZD7, KIF12, WWP1, RNF130, EXOSC8, MCM10, DBP, OPN3, STARD10, MAPT, HSPA8, RAN, MXD4, FRYL, NMRK1, CYP27B1, FANCL, ZNF239, SLC6A14, ERBB3, NOL6, NOP56, PMEPA1, ATP23, LGALS8, RAB31, CYTH2, OLFM1, HSPA14, SEMA3C, SLC7A5, IQGAP1, RGL2, RPP40, WTAP, TFF1, OTUD6B, AMPD2, RXRA, STC2, MACF1, TRMT10C, MARK4, SRSF8, GATA2, MISP, UBE2H, KYNU, CCT6A, RPRM, PRSS8, TGS1, RNF19A, MRPL12, MKNK2, CACFD1, GLA, HILPDA, FHL2, TSEN2, PLPP3, MCM2, ELOA, CSTF3, AOPEP, SUV39H2, NPY1R, FARSB, MOCOS, YPEL2, CD55, AIMP2, IL17RB, HPS3, SRSF2, EIF4A1, TXNIP, BTG1, TMEM138, LYAR, AMD1, PLXNB2, IGDCC3, GTF2IRD1, SUCO, TRERF1, GRHL2, COL12A1, CNKSR1, SLC7A6, SERP1, SRP72, ZCCHC17, ELF1, PHLDA1, CAP2, TMPRSS2, MAT2A, BCS1L, DDX56, MCM3, MTRR, KCNK6, CA12, TSEN15, POLR1B, ACAA2, MGAT4A, UTP3, TASOR2, SYTL5, POLD2, SPSB3, PAWR, OSTF1, ZNF367, XPR1, PKIB, LYPD3, RCL1, NDUFAF4, TET2, CTSH, TSC22D3, ARL3, MTFP1, FEZ2, RABGGTB, MIS12, JMJD1C, NUAK1, USP30, EIF4E, ADSL, HNRNPD, OAS1, RPA2, IMP4, IARS1, TBC1D8, NOP58, UCK2, KLF10, ARHGEF26, GRHL1, RRN3, NCOA3, KCTD6, SSR3, FNDC3A, MTHFD1, KHNYN, CFAP206, CTDSP2, POLR1A, ADCY9, VPS13B, ARHGAP18, RASGRP1, JAK2, SQLE, GLIS2, RALBP1, DDX20, UTP20, SIDT1, PMS1, CCNE2, MAD2L1, EIF3B, CDC42EP4, ATP8B2, CGN, CABLES1, POLE2, NIP7, MTHFD2, MYBL1, NUMA1, MB, PTPA, PRMT6, ABAT, FOXO3, DIP2C, SNX24, PNPT1, ELP2, RND1, NHERF1, IPO5, FAM107B, TBL2, MCM6, CDC6, CEBPZ, HSPB8, HNRNPDL, PNRC1, FKBP5, GTF3A, SRSF1, MRPL1, UBE2F, MCM4, ATF7IP, TAOK3, SLIT2, FOXC1, HBP1, URB2, SALL4, LMNA, ANAPC7, FLOT1, DCLRE1B, RNASEH1, TIPARP, RRP12, TWNK, CDCA7, RNF126, ABCC5, PAK1IP1, IDI2, POLR1C, UTP14C, CCT2, RBM12, SH3RF2, SRP19, MCFD2, LRP8, SYNGR3, WDR46, CHEK1, LHFPL2, HIVEP1, UGCG, LARS1, IL17D, EIF3J, PRMT5, KLHDC2, IP6K2, WWC1, C1QBP, CRY2, PNPLA2, SOX13, JUP, UCHL5, ABCF2, KIAA1217, TRIM37, TMEM131L, TP53I11, NDRG1, BRIX1, NETO2, MRPL17, SERPINB1, PNN, NME1, UTP4, SLC25A15, DPYSL2, AGR3, ELOVL2, IQSEC1, SAP30, MGAT2, RIPK4, MSMO1, SIAH2, NUCLEOLIN, NHSL3, EFHD1, DDX21, PDZK1, DOK4, SLC25A29, GAR1, DKC1, BUB3, ATAD2, RALGDS, DEPTOR, SLC26A11, NOP53, IGF1R, BAG1, TYMS, PCNA, BCL2, ORC2, NUDCD1, MED13L, OGG1, ATP2B1, WDR4, RRP15, EMG1, ABCG2, CDV3, PLLP, POGLUT1, MEST, NMD3, BLNK, TSKU, NXT1, TENT5B, EXOSC5, SUSD6, NPLOC4, RBM28, EIF2B3, WDR12, DUSP16, AP4B1, TUBB, GREB1, SSBP2, BOD1, DCP2, SEC14L1, RBM24, BLTP3A, NFKBIA, CASP9, MRPL16, E2F6, CYB5R1, BCAR3, MCM7, GEMIN6, PSMG1, RABGAP1, RAB27B, AGR2, DNAJC10, CHKA, CCDC47, COA4, PAICS, CLDN3, IL1R1, RPL37A, LRRFIP2, NCOA7, SLC39A8, CALHM2, RAP2C, PINK1, SLC25A32, BIK, DPH2, USP31, CDH3, EEF1E1, TPD52L1, TRAM2, IRS1, GEM, ARHGAP8, DYNLT3, MAP7, LETMD1, BTG2, USP1, UMPS, TASP1, SRSF7, SLC35E3, RBBP8, FAM20C, GCH1, KIAA0513, RET, CTR9, CASP8, TMEM38B, METTL1, ARMC8, IRF2BP2, MYO1B, IL20, MCMBP, POLR2D, FARP1, NOC3L, BRI3, HNRNPA3, SLC1A2, FAM171B, PRIM1, JAG2, NECTIN2, MSI2, TTF2, RPE, TRA2B, SNX5, ATG14, SNRPD1, RPF2, SFXN2, TBL1XR1, RFX5, SLC7A1, PPAT, PIGM, TPBG, SLC30A7, HSPA13, ALG8, RCAN3, CCND1, UBXN8, SLC19A2, ABCG1, TIMM8A, SGCE, IFRD2, USP35, HEY1, MRTO4, KDM5B, BCL3, BMP4, PLOD2, SDAD1, IVNS1ABP, PIAS3, TGFB3, AHRR, ARNT2, ELF3, BBC3, MRPL19, PDLIM3, AP1AR, CEP78, MRPL14, TMEM243, FOXN3, PTP4A2, ASB13, CDKN1A, CXCL12, FRAT1, CYB5A, SLC16A6, PRSS23, HNRNPAB, RHBDF1, AK3, THBS1, FCMR, RNF138, LNX1, NRIP1, OTUD1, ID2, ABHD2, PPIL1, IL6ST, DDAH2, SDK2, XPOT, EXOSC2, FEN1, NCOA1, EIF2AK1, KLHL24, YPEL3, BCCIP, GTPBP4, JAK1, TSG101, CRBN, ZFYVE1, SLC17A5, CSNK1D, GNL2, IRF6, ZNF146, MRPS17, GLS, RDH11, NUP35, PGM2, SLC44A1, ELOVL5, RHBG, HAUS1, PDCD11, NHSL1, RASSF3, PFKFB3, RUVBL1, B3GALNT1, SEC31A, CCN5, MYB, RAP1GAP, SLC22A5, GART, SEH1L, PWP2, U2SURP, WDR77, RAMP1, PPFIBP2, GEMIN5, TOMM5, SVIL, XBP1, RBMS1, AKIRIN2, EIF2S1, NINJ1, PUS1, SRPRB, SLC44A2, TRAFD1, DPH3, GEMIN4, TRNT1, PAQR3, BYSL, RARA, IRF2BPL, MRPL3, PDSS1, PMP22, LMO4, KRR1, ATR, PHF1, FAM216A, RFC2, NASP, MICB, SLC2A1, DENND11, POC1B, EFNA1, SLC25A24, GALNT4, RRAGC, WDR3, MRPL15, NOLC1, PTGES, MYOF, CAMK2G, PDCD6, RAB9A, TBX3, STARD13, MOSPD1, TIFA, SEMA4B, EZR, SNX10, EIF1AX, ABCE1, GINS2, STK3, RAB20, ZDHHC7, PRKCZ, DNAJA3, FASTKD2, GAS2L1, NLN
Column: pone.0002987.s001.xls-Genes-Gene_symbol; pone.0002987.s001.xls-Probes-Gene_symbol
Caption: p<0.01, 402/799 genes i.e. 50%, and the remainder, designated ‘E2 not Myc’ (Fig. 2A, **Table S1**)  Estrogen-regulated genes(0.46 MB XLS)  Click here for additional data file

Genes (53): PRIM1, RUVBL1, CCND1, PNPT1, CDKN1A, PNN, TP53INP1, POLE2, MAD2L1, BTG2, LGALS8, POLD2, MCM7, UTP20, BUB3, MCM10, MCM2, NME1, BTG1, RBMS1, FEN1, E2F6, PCNA, TP53I11, LETMD1, ATR, TYMS, ATAD2, RFC2, HBP1, CABLES1, MXD4, RFC4, ORC2, RABGAP1, MCM4, HAUS1, JAG2, PMS1, MIS12, CDC6, SH3BP4, CCT2, MCM6, KLF10, TSG101, MCM3, ANAPC7, GINS2, CCNE2, BCCIP, PMP22, CHEK1
Column: pone.0002987.s002.xls-Cell_cycle-Gene_Symbol
Caption: from gene ontology categories related to the cell cycle and DNA replication (Fig. 5A, **Table S2**)  Estrogen-regulated gene signatures.(0.13 MB XLS)  Click here for additional data file

Genes (52): BAG1, MAPT, NFKBIA, WDR77, TRIM37, MYBL1, NUCLEOLIN, OGG1, BAK1, SRP72, C1QBP, IL6ST, ERBB3, IRS1, IGF1R, ELP2, DOK4, BCL2, CASP9, PINK1, PAWR, MYB, MAT2A, IVNS1ABP, BIK, FKBP5, PAQR3, DNAJA3, PRKCZ, PHLDA1, ATP2B1, NDRG1, HNRNPD, BBC3, RNF19A, CISH, CSNK1D, JAK2, MARK4, CASP8, CTSH, JAK1, RNF126, RRAGC, RPL37A, RET, IRF6, TGFB3, FRAT1, CXCL12, HSPA8, SRSF2
Column: pone.0002987.s002.xls-Cell_death-Gene_Symbol
Caption: from gene ontology categories related to the cell cycle and DNA replication (Fig. 5A, **Table S2**)  Estrogen-regulated gene signatures.(0.13 MB XLS)  Click here for additional data file

Genes (101): MEST, LARS1, ABCE1, RBM24, NETO2, GTF3A, GEMIN5, RBM28, NIP7, SRSF8, TAOK3, MTHFD2, EXOSC5, CDCA7, SNRPD1, ELOA, BRIX1, NASP, DDX20, TUBB, PUS1, UMPS, EIF3B, WDR4, UTP3, EIF2B3, NOP58, RPL37A, PAICS, METTL1, RRP12, EIF3J, DDX10, POLR1B, FARSB, EEF1E1, MTHFD1, PDCD11, NOLC1, SLC7A1, GNL2, NOC3L, CEBPZ, PRIM1, KRR1, EMG1, PRMT5, POLR1C, DKC1, PWP2, WDR46, NIFK, DDX56, RRN3, RRS1, GEMIN6, POLR1A, WDR12, RPP40, MRTO4, BYSL, WWC1, EIF1AX, SRSF1, EIF2S1, PDCD6, TRMT10C, CCT2, AIMP2, EXOSC8, UTP20, SDAD1, NOP53, SRSF2, DEPTOR, NUMA1, PWP1, IARS1, GAR1, GEMIN4, SYNCRIP, TRA2B, GTPBP4, IFRD2, YARS1, SRSF7, NOP56, LMNA, EIF4A1, WDR3, TSEN15, PUM3, CISH, NOL6, NMD3, EXOSC2, KPNA2, AHRR, HNRNPDL, IMP4, EIF4E
Column: pone.0002987.s002.xls-Cell_growth-Gene_Symbol
Caption: from gene ontology categories related to the cell cycle and DNA replication (Fig. 5A, **Table S2**)  Estrogen-regulated gene signatures.(0.13 MB XLS)  Click here for additional data file

Genes (31): TRIM24, ARNT, PTPA, JMJD1C, AMD1, BCL3, RXRA, BMP4, NRIP1, ABCG1, SNX5, NCOA7, ARNT2, LMO4, TFF1, SIAH2, GALNT4, RBBP8, CYP27B1, TBL1XR1, NME1, NCOA1, E2F6, RARA, CCND1, BCAR3, COL12A1, HEY1, ID2, NCOA3, CBX3
Column: pone.0002987.s002.xls-Transcriptional_regulation-Gene_Symbol
Caption: from gene ontology categories related to the cell cycle and DNA replication (Fig. 5A, **Table S2**)  Estrogen-regulated gene signatures.(0.13 MB XLS)  Click here for additional data file

Paper: PMC2496892
